Gene lists read by software from the paper's tables and supplementary files (Rummagene). Names were converted to human gene symbols, whatever the organism studied; row order is not kept.

Genes (19): AKT1 CCND1 ESR1 EXT1 GATA3 KMT2A MAP3K1 MDM4 MYC NBN NCOR1 NF1 NTRK1 PTEN PTPRD RB1 SF3B1 TP53 TSC2
Column: 41467_2026_78782_MOESM1_ESM.pdf-3-Gene

Genes (1015): ABCA13 ABCB1 ABCC1 ABCC11 ABCC2 ABCG2 ABL1 ABL2 ABRAXAS1 ACACA ACIN1 ACTB ACTG1 ACTG2 ACVR1B ACVR2A ACVRL1 ADAM29 ADAMTS5 ADCY1 ADGRA2 ADGRL2 AFF1 AFF2 AFF3 AGO3 AHNAK AKAP9 AKT1 AKT2 AKT3 ALB ALK AMER1 AMOT ANGPT1 ANK3 ANKRD11 ANKRD30A ANKRD30B APC APEX1 APOBEC3B AR ARAF ARAP3 ARFGEF1 ARFGEF2 ARHGAP29 ARHGAP35 ARID1A ARID1B ARID2 ARID4B ARID5B ARNT ASCL4 ASH1L ASMTL ASPM ASTN1 ASXL1 ASXL2 ATIC ATM ATP11B ATP12A ATP1A1 ATP2B3 ATR ATRX AURKA AURKB AXIN1 AXIN2 AXL B2M BAP1 BARD1 BAZ2B BBC3 BBS9 BCAS1 BCL10 BCL11A BCL11B BCL2 BCL2A1 BCL2L1 BCL2L11 BCL3 BCL6 BCL9 BCOR BCORL1 BCR BIRC3 BLM BMPR1A BMPR2 BNC2 BPTF BRAF BRCA1 BRCA2 BRD2 BRD3 BRD4 BRINP3 BRIP1 BRSK1 BRWD1 BTK BTLA BUB1 C1QA C1S C3orf70 C8orf34 CACNA1E CADM2 CALR CAMTA1 CARD11 CASP1 CASP8 CASQ2 CBFB CBL CBLB CBR1 CBR3 CCNA1 CCNB3 CCND1 CCND2 CCND3 CCNE1 CCT3 CCT5 CCT6B CD22 CD274 CD33 CD5L CD74 CDA CDC73 CDH1 CDH11 CDH18 CDH23 CDK12 CDK13 CDK4 CDK6 CDK8 CDKN1A CDKN1B CDKN2A CDKN2B CDKN2C CEBPA CHD1 CHD1L CHD4 CHD6 CHD8 CHD9 CHEK1 CHEK2 CHFR CHI3L1 CHN1 CIC CIITA CILK1 CLDN18 CLP1 CLSPN CLTC CNOT3 CNOT4 CNTN1 CNTN5 CNTNAP1 CNTNAP5 COL1A1 COL26A1 COL2A1 COL5A1 COL5A2 COL5A3 COPS2 CPS1 CREBBP CRKL CRLF2 CRNKL1 CRTC1 CSF1 CSF1R CSF3R CSMD1 CSMD3 CSNK1A1 CSNK1G3 CTCF CTLA4 CTNNA1 CTNNA2 CTNNB1 CTNND1 CUL3 CUX1 CXCR4 CYBA CYLD CYP19A1 CYP1A1 CYP1B1 CYP2A13 CYP2C8 CYP2D6 CYP3A4 CYP3A5 DAXX DCC DDR1 DDR2 DDX3X DDX5 DEK DHX35 DHX9 DIAPH1 DICER1 DIS3L2 DLC1 DMD DNAH6 DNAJB1 DNM2 DNMT1 DNMT3A DNMT3B DOCK2 DOCK7 DOT1L DPYD DRGX DTX1 DUSP22 DYSF E2F3 EBF1 ECT2L EED EEF1A1 EGFL7 EGFR EGR3 EIF1AX EIF2AK3 EIF3A EIF4A2 EIF4G3 ELAC2 ELF1 ELF3 ELMO1 ELN ELOC EME2 EML4 EMSY EP300 EPAS1 EPC1 EPCAM EPHA1 EPHA2 EPHA3 EPHA4 EPHA5 EPHA7 EPHB1 EPHB2 EPHB4 EPHB6 EPOR EPPK1 EPS15 ERBB2 ERBB3 ERBB4 ERBIN ERCC1 ERCC2 ERCC3 ERCC4 ERCC5 ERG ERRFI1 ESR1 ESR2 ETS1 ETV1 ETV5 ETV6 EWSR1 EXT1 EXT2 EZH2 EZR F8 FAM131B FAM135B FANCA FANCC FANCD2 FANCE FANCF FANCG FANCL FANCM FAP FAS FASLG FAT1 FAT2 FAT3 FAT4 FBXW7 FCGR1A FCGR2A FCGR2B FCGR3A FCRL4 FGF10 FGF12 FGF14 FGF19 FGF23 FGF3 FGF4 FGF6 FGFR1 FGFR2 FGFR3 FGFR4 FH FLCN FLG FLI1 FLNC FLT1 FLT3 FLT4 FMN2 FN1 FNDC4 FOXA1 FOXA2 FOXL2 FOXO1 FOXO3 FOXP1 FOXQ1 FRMPD4 FUBP1 FUS FXR1 FYN FZD1 G3BP1 G3BP2 GAB2 GABRA6 GALNT12 GATA1 GATA2 GATA3 GFRAL GIGYF1 GKN2 GLB1L3 GLI1 GLI2 GLI3 GMPS GNA11 GNA13 GNAQ GNAS GNG2 GPC3 GPS2 GPX1 GRB7 GRIN2A GRM3 GSK3B GSTM5 GSTP1 GUSB H1-2 H1-3 H1-4 H2AC11 H2AC16 H2AC17 H2AC6 H2BC11 H2BC12 H2BC17 H2BC5 H3-3A H3-3B H3-4 H3-5 H3C10 H3C11 H3C2 H3C3 H3C4 H3C7 H3C8 H4C9 HCLS1 HCN1 HDAC1 HDAC4 HDAC9 HECW1 HEY1 HGF HLA-A HLA-B HLA-C HLF HMCN1 HNF1A HNF1B HNRNPDL HOXA11 HOXA13 HOXA3 HOXA9 HOXB13 HOXC13 HOXD11 HOXD13 HRAS HSD3B1 HSP90AA1 HSP90AB1 HSPA8 HSPD1 HSPH1 ICOSLG ID3 IDH1 IDH2 IFITM3 IFNG IFNGR1 IGF1 IGF1R IGF2 IGF2R IGLL5 IKBKE IKZF1 IKZF2 IKZF3 IL10 IL1RAPL1 IL21R IL6 IL6ST IL7R IMPG1 ING1 INHBA INPP4A INPP4B INPPL1 INSR IRF2 IRF4 IRF6 IRS1 IRS2 ITGB3 ITK ITSN1 JAK1 JAK2 JAK3 JARID2 JUN KALRN KAT6A KAT6B KCNJ5 KCNQ2 KDM2B KDM5A KDM5C KDM6A KDR KEAP1 KEL KIF5B KIT KLF4 KLHL6 KLK1 KMT2A KMT2C KNSTRN KRAS KRTAP5-5 L3MBTL1 LAMA2 LATS1 LATS2 LCP1 LEF1 LGALS8 LIFR LPP LRP1B LRP2 LRP4 LRP5 LRP6 LRRC7 LRRK2 LRTM3 LSMEM1 LYN LZTS1 MACF1 MAD1L1 MAF MAGI2 MAML2 MAML3 MAP2K1 MAP2K2 MAP2K4 MAP3K1 MAP3K13 MAPK1 MAPK3 MAX MCC MCL1 MCM3 MDC1 MDM2 MDM4 MECOM MED12 MEF2B MEF2C MEN1 MET MGA MIB1 MIOS MITF MLH1 MLH3 MLLT3 MMP11 MMP2 MN1 MNDA MNX1 MPL MRE11 MRTFA MS4A1 MSH2 MSH3 MSH4 MSH6 MSN MSR1 MST1R MTHFR MTOR MTRR MUC5B MUTYH MYC MYCL MYCN MYD88 MYH11 MYH14 MYH9 MYO3A MYOD1 NAP1L1 NAV3 NBN NCAM2 NCF2 NCF4 NCK1 NCOA3 NCOA4 NCOR1 NCOR2 NCSTN NDUFA13 NF1 NF2 NFATC4 NFE2L2 NFE2L3 NFKBIA NKX2-1 NKX3-1 NLRC3 NOD1 NOS3 NOTCH1 NOTCH2 NOTCH3 NOTCH4 NPM1 NQO1 NR1I2 NR2F2 NR4A2 NRAS NRG1 NRP2 NRXN1 NSD1 NSD2 NSD3 NTHL1 NTM NTRK1 NTRK2 NTRK3 NUMA1 NUP107 NUP210 NUP93 NUP98 NUTM1 OBSCN OGDH OMD OPCML OR11G2 OR2T4 OR4A15 OR4C6 OR5L2 OR6F1 P2RY8 P4HB PABPC1 PABPC3 PAG1 PAK1 PAK3 PALB2 PARP1 PASK PAX3 PAX5 PAX7 PBRM1 PC PCDH18 PCK1 PCSK6 PCSK7 PDCD1 PDCD11 PDCD1LG2 PDE4DIP PDGFB PDGFRA PDGFRB PDILT PDK1 PER1 PGR PHF1 PHF6 PIK3C2A PIK3C2B PIK3C2G PIK3C3 PIK3CA PIK3CB PIK3CG PIK3R1 PIK3R2 PIM1 PKD1L2 PKHD1 PLAG1 PLCB1 PLCG1 PLCG2 PLK1 PLXNA1 PLXNB2 PMS1 PMS2 PNRC1 POLD1 POLE POLQ POM121 POM121L12 POT1 POU2AF1 PPM1D PPP1R17 PPP2R1A PPP6C PRDM1 PRDM16 PREX2 PRF1 PRKAA1 PRKAR1A PRKCB PRKCI PRKDC PRKN PRRX1 PRX PSG2 PSIP1 PSMB1 PSMB5 PTCH1 PTCH2 PTEN PTGS1 PTGS2 PTPN11 PTPN13 PTPN2 PTPRB PTPRD PTPRK PTPRO PTPRS PTPRT PTPRU RAB35 RAC1 RAC2 RAD21 RAD50 RAD51 RAD51B RAD51C RAD51D RAD52 RAD54B RAD54L RAF1 RANBP2 RARA RASA1 RASGRP1 RB1 RBL1 RBM10 RECQL RECQL4 REL RELN RET RFC1 RGS3 RHEB RHOA RHOH RHOT1 RICTOR RINT1 RIT1 RNASEL RNF43 ROBO1 ROBO2 ROBO3 ROCK1 ROS1 RPGR RPS6KB1 RPS6KB2 RPTOR RSPO2 RSPO3 RUNX1 RUNX1T1 RUNX2 RXRA RYR1 RYR2 SBDS SCUBE2 SDC4 SDHA SDHAF2 SDHB SDHC SDHD SEC31A SEMA3A SEMA3E SEMA6A SERPINA7 SERPINB3 SERPINB4 SETBP1 SETD2 SETDB1 SF1 SF3A1 SF3B1 SFPQ SGCZ SGK1 SH2B3 SH2D1A SH3PXD2A SHH SI SIN3A SLC16A1 SLC1A2 SLC22A16 SLC22A2 SLC22A3 SLC34A2 SLC67A1 SLCO1B3 SLIT1 SLIT2 SLX4 SMAD2 SMAD3 SMAD4 SMARCA4 SMARCB1 SMARCD1 SMARCE1 SMC1A SMC1B SMO SNCAIP SNTG1 SNX29 SOCS1 SOD2 SOS1 SOX10 SOX17 SOX2 SOX9 SPEN SPOP SPRR3 SPSB4 SPTA1 SRC SRD5A2 SRGAP1 SRGAP3 SRSF2 SRSF7 STAG1 STAG2 STAT1 STAT3 STK11 SUCLG1 SUCLG2 SUFU SULT1A1 SUZ12 SVEP1 SYK SYNCRIP SYNE1 TAF1 TAF15 TAF1L TAL1 TBL1XR1 TBX15 TBX22 TBX3 TCF12 TCF3 TCF4 TCF7L2 TCL1A TEC TENM3 TENT5C TERT TET1 TET2 TFDP1 TFDP2 TFE3 TGFBR1 TGFBR2 THBS2 TJP1 TLE1 TLL2 TLR4 TLX3 TMEM127 TMEM132D TMPRSS2 TNFAIP3 TNFRSF14 TNFSF11 TNN TOP1 TOP2A TP53 TP53BP1 TP63 TP73 TPM3 TPR TRAF2 TRAF7 TRIM24 TRIM58 TRIO TRPC5 TRRAP TSC1 TSC2 TSHR TSHZ2 TSHZ3 TTF1 TUBA3C TUBB3 TUSC3 TXNIP TYMS TYR U2AF1 UBE2D2 UBR5 UGT1A1 UMPS UPF3B USH2A USP6 USP8 VEGFA VEZF1 VHL VIM VTCN1 WASF3 WDR90 WDTC1 WIPF1 WNK1 WNT5A WRN WSCD2 WT1 WWOX WWP1 WWP2 XIAP XPC XPO1 XRCC1 XRCC2 XRCC3 YAP1 YY1AP1 ZBTB16 ZC3H11A ZFHX3 ZFP36L1 ZFP36L2 ZFPM2 ZIC3 ZMAT3 ZNF217 ZNF384 ZNF521 ZNF638 ZNF750 ZNF804B
Column: 41467_2026_78782_MOESM4_ESM.xlsx-1021_Gene_list-Gene

Genes (527): ABCA13 ABCB1 ABCC1 ABCC11 ABCC2 ABL1 ABL2 ABRAXAS1 ACIN1 ACTB ACVR1B ACVR2A ADCY1 AFF2 AFF3 AHNAK AKT1 AKT2 AKT3 ALK AMER1 AMOT ANK3 APC AR ARAF ARHGAP35 ARID1A ARID1B ARID2 ARID4B ASMTL ASPM ASTN1 ASXL1 ASXL2 ATM ATP2B3 ATR ATRX AURKA AXIN1 AXIN2 AXL B2M BAP1 BARD1 BAZ2B BCAS1 BCL2 BCL2L1 BCOR BLM BMPR1A BNC2 BRAF BRCA1 BRCA2 BRD2 BRD3 BRD4 BRINP3 BRIP1 BTK CARD11 CASP8 CBFB CBL CBLB CCND1 CCND3 CCNE1 CD74 CDA CDC73 CDH1 CDH18 CDH23 CDK12 CDK13 CDK6 CDKN1A CDKN1B CDKN2A CDKN2C CEBPA CHD4 CHEK1 CHEK2 CHFR CIC CNOT4 CNTN1 CNTNAP1 COL5A2 COPS2 CREBBP CRKL CRLF2 CSF1R CSF3R CSNK1A1 CTCF CTNNA1 CTNNB1 CUL3 CYLD CYP19A1 DAXX DDR1 DDR2 DHX9 DIAPH1 DICER1 DLC1 DNAH6 DNAJB1 DNMT3A DOT1L DPYD DRGX DUSP22 ECT2L EGFL7 EGFR ELAC2 EME2 EML4 EMSY EP300 EPAS1 EPCAM EPHA2 EPHA3 EPHA4 EPHA5 EPHB1 EPHB2 EPHB6 EPOR EPPK1 EPS15 ERBB2 ERBB3 ERBB4 ERCC1 ERCC3 ERCC4 ERCC5 ERG ERRFI1 ESR1 ETS1 EWSR1 EXT1 EXT2 EZH2 EZR F8 FAM131B FANCA FANCC FANCD2 FANCE FANCF FANCG FANCM FAT1 FAT2 FAT3 FAT4 FBXW7 FCGR2A FCGR2B FCGR3A FCRL4 FGF10 FGF12 FGF19 FGF3 FGF4 FGFR1 FGFR2 FGFR3 FGFR4 FH FLCN FLG FLNC FLT1 FLT3 FLT4 FN1 FOXA1 FOXA2 FOXL2 FOXP1 FUBP1 GAB2 GALNT12 GATA1 GATA3 GIGYF1 GKN2 GLI2 GLI3 GNA11 GNAQ GNAS GRB7 GRIN2A GRM3 GSTM5 H1-2 H1-3 H1-4 H2BC12 H2BC17 H2BC5 H3-3B H3-4 H3-5 H3C11 H3C2 H3C4 H3C7 H3C8 HCLS1 HDAC1 HDAC4 HECW1 HEY1 HGF HNF1A HNF1B HNRNPDL HOXA13 HOXA3 HOXB13 HRAS HSP90AA1 HSPA8 ID3 IDH1 IDH2 IFNG IFNGR1 IGF1 IGF1R IKBKE IKZF1 IL10 IL6ST IL7R IMPG1 ING1 INHBA INPP4B IRF4 IRF6 IRS2 ITSN1 JAK1 JAK2 JAK3 KAT6A KCNQ2 KDM5A KDM5C KDM6A KDR KEAP1 KIT KLHL6 KLK1 KMT2A KMT2C KRAS LPP LRP1B LYN LZTS1 MAF MAGI2 MAML2 MAP2K1 MAP2K2 MAP2K4 MAP3K1 MAPK1 MAPK3 MAX MCC MCL1 MDC1 MDM2 MDM4 MECOM MED12 MEF2B MEN1 MET MITF MLH1 MLH3 MMP2 MNX1 MRE11 MRTFA MSH2 MSH3 MSH4 MSH6 MSN MST1R MTHFR MTOR MUTYH MYC MYCL MYH11 MYH14 MYH9 NAV3 NBN NCOA3 NCOR1 NF1 NF2 NFE2L2 NFKBIA NKX2-1 NLRC3 NOS3 NOTCH1 NOTCH2 NOTCH3 NOTCH4 NRAS NSD1 NTRK1 NTRK2 NTRK3 NUP93 NUTM1 OBSCN OMD OPCML OR11G2 OR2T4 OR4A15 OR5L2 P4HB PABPC1 PABPC3 PAK1 PALB2 PARP1 PAX3 PAX5 PBRM1 PCDH18 PCK1 PDCD1 PDCD1LG2 PDGFRA PDGFRB PDK1 PER1 PIK3CA PIK3CB PIK3CG PIK3R1 PIK3R2 PKD1L2 PKHD1 PLAG1 PLCB1 PLCG2 PLXNB2 PMS1 PMS2 PNRC1 POLD1 POLE POT1 PPM1D PPP2R1A PPP6C PRDM1 PREX2 PRKAA1 PRKAR1A PRKDC PRKN PSG2 PSMB1 PSMB5 PTCH1 PTCH2 PTEN PTPN11 PTPN2 PTPRB PTPRD PTPRK PTPRT PTPRU RAC1 RAD21 RAD50 RAD51 RAD51B RAD51C RAD51D RAD52 RAD54L RAF1 RARA RB1 RBM10 RECQL RECQL4 REL RET RHOA RICTOR RINT1 RNASEL RNF43 ROBO2 ROBO3 ROS1 RPGR RPTOR RSPO2 RUNX1 RUNX2 SCUBE2 SDHA SDHAF2 SDHD SEMA3A SERPINB3 SERPINB4 SETD2 SETDB1 SF1 SF3B1 SH2B3 SIN3A SLC16A1 SLCO1B3 SLX4 SMAD2 SMAD3 SMAD4 SMARCA4 SMARCB1 SMARCE1 SMO SNTG1 SNX29 SOCS1 SOX2 SOX9 SPEN SPOP SPTA1 SRC SRGAP3 SRSF2 STAG1 STAG2 STAT1 STAT3 STK11 SUCLG2 SUFU SYK TAF1 TBX22 TBX3 TCF7L2 TERT TET1 TET2 TFDP1 TFE3 TGFBR1 TGFBR2 TLL2 TLX3 TMEM127 TMEM132D TMPRSS2 TNFAIP3 TNFRSF14 TNFSF11 TNN TOP1 TOP2A TP53 TP73 TRIM58 TSC1 TSC2 TSHR TSHZ2 TSHZ3 TUBB3 TXNIP UMPS UPF3B VIM WNK1 WRN WSCD2 WT1 XPO1 XRCC1 XRCC3 ZBTB16 ZFHX3 ZFP36L2 ZFPM2 ZMAT3
Column: 41467_2026_78782_MOESM5_ESM.xlsx-SNV_indel_calls-Hugo_Symbol

Genes (133): AKT1 AKT2 AKT3 ATM ATR ATRX AURKA AXIN1 AXIN2 B2M BAP1 BARD1 BRAF BRCA1 BRCA2 BRIP1 CCND1 CCND2 CCNE1 CD274 CDC73 CDH1 CDK12 CDK4 CDKN2A CDKN2B CEBPA CHEK1 CHEK2 CREBBP CYLD DDR2 DICER1 EGFR EMSY EP300 EPHA3 EPHB1 EPHB6 ERCC1 ERCC5 ESR1 EXT1 EZH2 FANCA FANCC FANCD2 FANCF FANCG FANCM FGF19 FGF3 FGF4 FGFR1 FGFR2 FGFR3 FH FLCN FLT1 FLT3 GATA3 GNAS GRIN2A HDAC1 HOXB13 IFNG IFNGR1 IGF1R IKBKE IKZF1 IL7R IRS2 JAK2 JUN KDM5A KEAP1 KRAS MCL1 MDM2 MDM4 MED12 MRE11 MYC MYCL NBN NF1 NF2 NKX2-1 NOTCH1 NSD1 NTRK1 PARP1 PCK1 PDCD1LG2 PIK3CA PMS1 POLD1 PPP2R1A PRDM1 PRKN PTCH1 PTEN RAD51 RAD51B RAD51C RAD51D RAD52 RB1 RECQL RECQL4 RNF43 ROS1 SDHAF2 SDHC SDHD SERPINB3 SERPINB4 SLX4 SMAD4 SMARCA4 SMARCB1 SPOP SRC STK11 TCF7L2 TNFAIP3 TP53 TSC1 TSC2 VHL WRN WT1 ZMAT3
Column: 41467_2026_78782_MOESM5_ESM.xlsx-Copy_number_alteration_calls-Hugo_Symbol

Genes (429): ABCA13 ABCB1 ABCC11 ABCC2 ABL1 ABL2 ABRAXAS1 ACIN1 ACTB ACVR1B ACVR2A AFF3 AKT1 AKT2 AKT3 ALK AMER1 AMOT APC AR ARAF ARID1A ARID1B ARID2 ARID4B ASMTL ASPM ASTN1 ASXL1 ASXL2 ATM ATP2B3 ATR ATRX AURKA AXIN2 AXL B2M BAP1 BARD1 BCAS1 BCL2 BCOR BLM BMPR1A BRAF BRCA1 BRCA2 BRD2 BRD3 BRD4 BRIP1 BTK CARD11 CASP8 CBFB CBL CBLB CCND1 CCND3 CCNE1 CD74 CDC73 CDH1 CDH23 CDK12 CDK13 CDK6 CDKN1A CDKN1B CDKN2A CEBPA CHD4 CHEK1 CHEK2 CIC CNOT4 CNTN1 COL5A2 COPS2 CREBBP CSF1R CSF3R CSNK1A1 CTCF CTNNA1 CTNNB1 CUL3 CYP19A1 DAXX DDR1 DDR2 DIAPH1 DICER1 DLC1 DNAH6 DNAJB1 DNMT3A DOT1L DPYD DRGX DUSP22 EGFL7 EGFR EME2 EML4 EP300 EPAS1 EPCAM EPHA2 EPHA3 EPHA4 EPHA5 EPHB1 EPHB2 EPHB6 EPOR EPPK1 EPS15 ERBB2 ERBB3 ERBB4 ERCC1 ERCC3 ERCC4 ERCC5 ERG ERRFI1 ESR1 ETS1 EXT1 EXT2 EZH2 EZR F8 FAM131B FANCA FANCD2 FANCE FANCF FANCM FAT1 FAT2 FAT3 FAT4 FCGR2A FCGR2B FCGR3A FGF19 FGF3 FGFR1 FGFR2 FGFR4 FH FLCN FLG FLNC FLT1 FLT3 FLT4 FN1 FOXA1 FOXA2 FOXP1 GAB2 GALNT12 GATA1 GATA3 GIGYF1 GKN2 GLI2 GNA11 GNAQ GNAS GRB7 GRIN2A GRM3 H1-2 H1-3 H1-4 H2BC12 H2BC17 H2BC5 H3-4 H3-5 H3C2 H3C4 H3C8 HCLS1 HDAC1 HDAC4 HECW1 HEY1 HNF1A HNRNPDL HOXA13 HOXA3 HRAS HSP90AA1 HSPA8 ID3 IDH1 IDH2 IFNG IFNGR1 IGF1 IGF1R IKBKE IKZF1 IL6ST IL7R INPP4B IRF4 IRS2 ITSN1 JAK1 JAK2 JAK3 KAT6A KCNQ2 KDM5A KDM5C KDM6A KDR KEAP1 KIT KLHL6 KLK1 KMT2A KMT2C KRAS LRP1B LZTS1 MAF MAML2 MAP2K1 MAP2K4 MAP3K1 MCC MCL1 MDC1 MDM2 MDM4 MED12 MEF2B MEN1 MET MITF MLH1 MLH3 MMP2 MNX1 MRE11 MSH3 MSH4 MSH6 MSN MST1R MTOR MUTYH MYCL MYH11 MYH14 NAV3 NBN NCOA3 NCOR1 NF1 NF2 NFE2L2 NFKBIA NKX2-1 NLRC3 NOTCH1 NOTCH2 NOTCH3 NOTCH4 NSD1 NTRK1 NTRK2 NTRK3 NUP93 OBSCN OPCML OR11G2 OR4A15 P4HB PABPC1 PABPC3 PALB2 PARP1 PAX3 PAX5 PBRM1 PCK1 PDCD1 PDCD1LG2 PDGFRA PDGFRB PDK1 PER1 PIK3CA PIK3CB PIK3CG PIK3R1 PIK3R2 PKD1L2 PLAG1 PLCB1 PLXNB2 PMS1 PMS2 PNRC1 POLD1 POLE POT1 PPM1D PPP6C PRDM1 PREX2 PRKAR1A PRKDC PRKN PSG2 PSMB5 PTCH1 PTCH2 PTEN PTPN11 PTPN2 PTPRD PTPRT PTPRU RAD21 RAD50 RAD51 RAD51C RAD51D RAD52 RAD54L RAF1 RARA RB1 RBM10 RECQL RECQL4 REL RHOA RICTOR RINT1 RNF43 ROBO3 ROS1 RPGR RPTOR RUNX1 RUNX2 SCUBE2 SDHA SDHAF2 SEMA3A SERPINB3 SETD2 SETDB1 SF3B1 SH2B3 SIN3A SLC16A1 SLCO1B3 SLX4 SMAD2 SMAD3 SMAD4 SMARCA4 SMARCB1 SMARCE1 SMO SNTG1 SOCS1 SOX2 SOX9 SPEN SRGAP3 STAG1 STAG2 STAT1 STK11 SUFU SYK TAF1 TBX22 TBX3 TCF7L2 TERT TET1 TET2 TFDP1 TFE3 TGFBR1 TGFBR2 TLL2 TLX3 TMEM127 TMEM132D TMPRSS2 TNFAIP3 TNN TOP1 TOP2A TP53 TP73 TRIM58 TSC1 TSC2 TSHZ2 TUBB3 UMPS UPF3B VIM WNK1 WRN WSCD2 XPO1 XRCC1 XRCC3 ZFHX3 ZFP36L2 ZFPM2 ZMAT3
Column: 41467_2026_78782_MOESM8_ESM.xlsx-Fig1-SNV-Hugo_Symbol

Genes (107): AKT1 AKT2 AKT3 ATM ATR ATRX AURKA AXIN1 AXIN2 B2M BAP1 BRIP1 CCND1 CCNE1 CD274 CDC73 CDH1 CDK12 CDKN2A CDKN2B CEBPA CHEK1 CHEK2 CREBBP CYLD DDR2 EGFR EMSY EP300 EPHA3 EPHB1 ERCC1 ERCC5 ESR1 EXT1 FANCA FANCC FANCD2 FANCF FANCG FANCM FGF19 FGF3 FGF4 FGFR1 FGFR2 FGFR3 FH FLCN GATA3 GNAS GRIN2A HOXB13 IFNG IFNGR1 IGF1R IKZF1 IL7R JAK2 KDM5A KEAP1 KRAS MCL1 MDM2 MDM4 MRE11 MYC MYCL NBN NF2 NKX2-1 NOTCH1 NSD1 NTRK1 PARP1 PCK1 PDCD1LG2 PIK3CA PMS1 PPP2R1A PRDM1 PRKN PTCH1 PTEN RAD51B RAD51C RAD51D RAD52 RB1 RECQL4 RNF43 SDHC SDHD SERPINB3 SERPINB4 SLX4 SMAD4 SMARCB1 SRC STK11 TCF7L2 TNFAIP3 TP53 TSC1 TSC2 VHL ZMAT3
Column: 41467_2026_78782_MOESM8_ESM.xlsx-Fig1-CNV-Gene

Genes (12): AKT1 ESR1 EXT1 KMT2A MYC NBN NCOR1 NF1 PTEN PTPRD SF3B1 TP53
Column: 41467_2026_78782_MOESM8_ESM.xlsx-Fig3A-gene

Genes (5): GATA3 MAP3K1 MYC PTEN TP53
Column: 41467_2026_78782_MOESM8_ESM.xlsx-Fig3B-gene

Genes (9): CCND1 CDH1 ESR1 FGF19 KMT2C MDM4 MYC PIK3CA TP53
Column: 41467_2026_78782_MOESM8_ESM.xlsx-Fig3C-Gene

Genes (12): AKT1 ARID1A CDH1 ESR1 GATA3 GRIN2A KMT2C LRP1B MTOR PIK3CA PTEN TP53
Column: 41467_2026_78782_MOESM8_ESM.xlsx-Fig3D-Gene

Genes (13): ARID1A ESR1 FGFR1 GATA3 KMT2C MAP3K1 MCL1 MDM4 MTOR PIK3CA PTEN PTPRD TP53
Column: 41467_2026_78782_MOESM8_ESM.xlsx-Fig3E-Gene

Genes (10): AKT1 CCND1 MYC NBN NTRK1 PTEN PTPRD RB1 TP53 TSC2
Column: 41467_2026_78782_MOESM8_ESM.xlsx-SF7A-gene

Genes (328): ABCA13 ABCB1 ABCC1 ABCC11 ABL1 ABL2 ABRAXAS1 ACVR1B ACVR2A ADCY1 AFF2 AHNAK AKT1 AKT2 AKT3 ALK AMER1 AMOT APC AR ARAF ARHGAP35 ARID1A ARID1B ARID2 ARID4B ASXL1 ATM ATP2B3 ATR ATRX AURKA AXIN1 AXIN2 AXL B2M BAP1 BARD1 BCAS1 BMPR1A BRAF BRCA1 BRCA2 BRD2 BRD4 BRIP1 BTK CARD11 CBL CCND1 CCND2 CDC73 CDH1 CDH23 CDK12 CDK13 CDK4 CDK6 CDKN2A CDKN2B CEBPA CHD4 CHEK1 CHEK2 CNTNAP1 COL5A2 CREBBP CSF1R CSNK1A1 CYLD CYP19A1 DDR1 DDR2 DHX9 DNAJB1 DNMT3A DOT1L DPYD DUSP22 ECT2L EGFR EME2 EML4 EMSY EP300 EPAS1 EPCAM EPHA2 EPHA3 EPHA5 EPHB1 EPHB2 EPHB6 ERBB2 ERBB3 ERBB4 ERCC1 ERCC3 ERCC4 ERCC5 ESR1 EXT1 EXT2 EZR FANCA FANCD2 FANCE FANCF FANCG FANCM FAT1 FAT2 FAT3 FBXW7 FCGR2B FGF19 FGF3 FGF4 FGFR1 FGFR2 FGFR3 FGFR4 FH FLCN FLT1 FLT3 FLT4 FN1 FOXA1 FOXA2 FOXL2 FOXP1 FUBP1 GAB2 GALNT12 GATA1 GATA3 GIGYF1 GLI2 GNAQ GNAS GRB7 GRIN2A GRM3 H2BC17 H2BC5 H3-3B H3-4 H3C2 H3C4 H3C8 HDAC1 HDAC4 HNF1B HOXA3 HOXB13 HRAS IDH2 IFNG IFNGR1 IGF1R IKBKE IKZF1 IL10 IL6ST IMPG1 ING1 INHBA IRF4 IRF6 IRS2 JAK1 JAK2 JAK3 KDM5A KDM5C KDM6A KDR KEAP1 KIT KMT2A KMT2C KRAS LRP1B LYN MAP2K2 MAP2K4 MAP3K1 MAPK1 MAPK3 MCL1 MDM2 MDM4 MECOM MED12 MEF2B MEN1 MET MITF MLH1 MMP2 MRE11 MSH2 MSH3 MSH4 MSH6 MST1R MTOR MYC NBN NCOR1 NF1 NF2 NFKBIA NKX2-1 NOTCH1 NOTCH2 NOTCH3 NOTCH4 NSD1 NTRK1 NTRK3 NUP93 OMD OR2T4 PABPC3 PALB2 PARP1 PAX3 PAX5 PBRM1 PCK1 PDGFRA PDK1 PIK3CA PIK3CB PIK3CG PIK3R1 PKHD1 PLCG2 PLXNB2 PMS1 PMS2 POLD1 POLE PPM1D PPP6C PRDM1 PREX2 PRKAR1A PRKN PSMB5 PTCH2 PTEN PTPN11 PTPRB PTPRD PTPRT RAC1 RAD50 RAD51 RAD51B RAD51C RAD51D RAD52 RAD54L RAF1 RB1 RECQL RECQL4 RET RICTOR RNF43 ROBO2 ROBO3 ROS1 RPGR RPTOR RSPO2 SDHA SDHAF2 SERPINB3 SERPINB4 SETD2 SF3B1 SLX4 SMAD2 SMAD4 SMARCA4 SMARCB1 SMO SOCS1 SOX2 SOX9 SPEN SPTA1 SRC STAG2 STAT3 STK11 SYK TBX22 TBX3 TCF7L2 TERT TET1 TET2 TFE3 TGFBR2 TMEM127 TNFAIP3 TNFRSF14 TOP2A TP53 TP73 TRIM58 TSC1 TSC2 TSHR TSHZ2 UPF3B VIM WRN WSCD2 WT1 XRCC1 ZBTB16 ZFHX3
Column: 41467_2026_78782_MOESM8_ESM.xlsx-SF28-Gene

Genes (201): ABCC1 ABCC2 ABL2 ACIN1 AKT1 AKT3 ALK AMER1 APC AR ARID1A ARID1B ARID2 ATM ATR ATRX AURKA AXIN2 AXL BAP1 BARD1 BLM BRCA1 BRCA2 BRD2 BRD4 BTK CARD11 CBFB CCND1 CCNE1 CDC73 CDH1 CDKN2A CDKN2B CDKN2C CHEK1 CHFR COL5A2 CREBBP CRKL CTNNA1 DDR2 DICER1 DNAH6 EGFR EMSY EP300 EPAS1 EPHA3 EPHA5 EPHB1 EPHB2 EPHB6 EPOR ERBB2 ERBB3 ERBB4 ERCC5 ESR1 EXT1 FANCA FANCD2 FANCE FANCM FAT1 FAT2 FAT3 FCRL4 FGF19 FGF3 FGF4 FGFR1 FH FLCN FLT1 FLT3 FLT4 FOXA1 GATA1 GATA3 GLI3 GNAS GRM3 GSTM5 H1-2 H2BC12 H3C2 HNF1A IFNG IGF1 IGF1R IKBKE IKZF1 IL7R INPP4B IRS2 JAK1 JAK3 KAT6A KCNQ2 KDM5A KMT2A KMT2C KRAS LPP LRP1B MAGI2 MAP3K1 MAX MCC MCL1 MDM2 MDM4 MED12 MET MLH1 MSH3 MSH6 MTHFR MTOR MUTYH MYC MYH11 MYH14 MYH9 NBN NF1 NF2 NFKBIA NOTCH1 NOTCH2 NOTCH3 NOTCH4 NRAS NSD1 NUTM1 PALB2 PARP1 PBRM1 PCK1 PDGFRA PDK1 PIK3CA PIK3CB PIK3CG PIK3R1 PIK3R2 PKD1L2 PLCB1 PMS1 POLD1 POLE PPP2R1A PRKDC PTCH1 PTCH2 PTEN PTPRD RAD21 RAD51 RAD51B RAF1 RB1 RECQL4 RINT1 RNF43 ROBO3 ROS1 RPTOR RUNX2 SCUBE2 SDHA SDHD SETD2 SLX4 SMAD2 SMAD3 SMARCA4 SMO SPOP SRGAP3 STAT1 SUCLG2 TMPRSS2 TNFAIP3 TOP1 TP53 TP73 TRIM58 TSC1 TSC2 TSHR TXNIP UMPS VIM WRN XPO1 ZFHX3 ZFP36L2 ZFPM2
Column: 41467_2026_78782_MOESM8_ESM.xlsx-SF29-Gene

Paper: PMC13782546
